Gene lists read by software from the paper's tables and supplementary files (Rummagene). Names were converted to human gene symbols, whatever the organism studied; row order is not kept.

Genes (51): ABCA7 ABI3 ADAM10 APOC1 APOC4 APOE BCKDK BCL3 BIN1 BLOC1S3 CASS4 CD2AP CD33 CEACAM16 CEACAM19 CELF1 CLPTM1 CLU CR1 DSG2 EPHA1 EXOC3L2 FAM180B FERMT2 GAB2 GRN INPP5D KAT8 MARK4 MEF2C MS4A2 MS4A4A MS4A4E MS4A6A NECTIN2 NKPD1 NME8 PICALM PLCG2 PLD3 PPP1R37 PRKD3 PTK2B PVR RELB SORL1 TOMM40 TRAPPC6A TREM2 TREML2 ZCWPW1
Column: v1.xml-Table_1-Proposed_gene_affected

Paper: PMC6475606
